Paper: PMC11503749
Source: Rummagene, which extracts columns of genes from supplementary tables. Genes are given as human symbols even where the study used another organism, and not in the table's order.

Column: animals-14-02929.nxml-Table_1-Gene
Genes (7): BAX, BCL2, CAT, DNM1, GAPDH, MFN2, SOD1
